Source: Rummagene, which extracts columns of genes from supplementary tables. Genes are given as human symbols even where the study used another organism, and not in the table's order.

Genes (136): ABCG2, ACHE, ACP3, ADCY5, ADH1B, ADH1C, ADRA2A, ADRA2B, AKR1B1, AKR1C3, AKT1, ALDH2, ALOX5, APOB, APP, AR, BAX, BCL2, BIRC5, BRAF, C1R, CA2, CCND1, CD40LG, CDK1, CDK4, CDKN1A, CETP, CHEK2, CHRNA2, CHRNA7, CHUK, COL1A2, COL3A1, CRP, CTSD, CXCL12, CXCL8, CXCR2, CYP19A1, CYP2C9, DDB1, DGAT2, DPP4, DRD1, DRD5, DUOX2, E2F1, EGFR, EIF3E, ELK1, ERBB2, ERBB3, ESR1, F3, F7, GJA1, GSK3B, GSTM1, H6PD, HAS2, HERC5, HIF1A, HMOX1, HSF1, HSP90AA1, HSPA5, HTR2A, HTR3A, ICAM1, IFNG, IGF2R, IGFBP3, IKBKB, IL1A, IL4R, IL6R, IRS1, KCNH2, KCNJ11, KCNMA1, KCNQ1, MAPK8, MCL1, MDM2, MMP1, MMP3, MMP9, MPO, MYC, NCOA1, NDUFB6, NFE2L2, NLRP3, NOS3, NPEPPS, NQO1, NR3C1, NR3C2, NUF2, OLR1, PCNA, PCOLCE, PDE10A, PGR, PIK3CA, PIM1, PKIA, PLA2G4A, PLAUR, PON1, PPARG, PPARGC1A, PPP3CA, PRKAA1, PRKACA, PSMD3, PTEN, PTGS2, PTPN22, RBL2, RELA, SCN5A, SLC6A3, SLPI, SOD1, SPP1, STAT1, TGFB1, TGFBR2, THBD, TNF, TNFRSF1A, TNFRSF1B, TOP2A, VCAM1
Column: 5107103.f1.xlsx-Table_S2-Unnamed_1
Caption: Table S1: Mimeng flower decoction comprising of seven herbs. Table S2: the active compounds in Mimeng flower decoction and their target genes  Click here for additional data file

Genes (21): AKR1B1, ALDH2, CRP, CTSD, CXCL8, F3, GSTM1, HIF1A, ICAM1, MMP3, MMP9, NFE2L2, NOS3, PON1, PPARG, PPARGC1A, PTGS2, SOD1, TGFB1, TNF, VCAM1
Column: ECAM2019-5107103.nxml--Gene_symbol
Caption: (TNF) had a significantly higher degree, closeness, and betweenness centrality than other gene nodes (**Table 2**)  Topological analysis of the compound-target-disease networkTNFNOS3PTGS2MMP9PPARGCXCL8ICAM1CRPTGFB1SOD1HIF1AVCAM1NFE2L2MMP3F3AKR1B1PON1PPARGC1AGSTM1ALDH2CTSD

Paper: PMC6885793
